Source: Rummagene, which extracts columns of genes from supplementary tables. Genes are given as human symbols even where the study used another organism, and not in the table's order.

Genes (51): ARID3A, ARID5A, ARNT, BCL6, BHLHE40, CEBPA, CEBPD, CTCF, E2F1, EOMES, FLI1, FOXA3, FOXD3, FOXG1, FOXJ1, GCM1, HIC1, HLF, HNF4A, INSM1, IRF1, KLF6, MAFB, MAFK, MITF, MYB, NFATC1, NFIL3, NFYA, NKX3-1, NR2F1, NR5A2, PBX1, RARB, RELB, REM2, REST, RORA, RREB1, RUNX2, SALL4, SMAD3, SP1, SPI1, SPTBN1, TBP, TCL1A, TFAP2C, USF1, ZBTB14, ZBTB33
Column: 41467_2021_22828_MOESM9_ESM.xlsx-Fig_2-Unnamed_0; 41467_2021_22828_MOESM9_ESM.xlsx-Fig_S1-Fig_S1_b; 41467_2021_22828_MOESM5_ESM.xlsx-Total_Neurite_Length-Unnamed_0; 41467_2021_22828_MOESM5_ESM.xlsx-Max_Length_Without_Branches-Unnamed_0; 41467_2021_22828_MOESM5_ESM.xlsx-Max_Length_With_Branches-Unnamed_0; and 3 more
Caption: prediction that these candidate TFs functionally synergize with Klf6 to enhance neurite outgrowth (Fig. **2**)  Supplementary Data 2

Genes (49): ARID5A, ARNT, BCL6, BHLHE40, CEBPA, CEBPD, CTCF, E2F1, EOMES, FLI1, FOXA3, FOXD3, FOXG1, FOXJ1, GCM1, HIC1, HLF, HNF4A, INSM1, IRF1, MAFB, MAFK, MITF, MYB, NFATC1, NFIL3, NFYA, NKX3-1, NR2F1, NR5A2, PBX1, RARB, RELB, REM2, REST, RORA, RREB1, RUNX2, SALL4, SMAD3, SP1, SPI1, SPTBN1, TBP, TCL1A, TFAP2C, USF1, ZBTB14, ZBTB33
Column: 41467_2021_22828_MOESM5_ESM.xlsx-Plasmid_source-ARID3A
Caption: prediction that these candidate TFs functionally synergize with Klf6 to enhance neurite outgrowth (Fig. **2**)  Supplementary Data 2

Genes (54): ARID5A, ARNT, BCL6, BHLHE40, CEBPA, CEBPD, CTCF, E2F1, ELK1, EOMES, FLI1, FOXA3, FOXD3, FOXG1, FOXJ1, GCM1, HIC1, HNF4A, INSM1, IRF1, MAFB, MAFK, MAZ, MITF, MYB, NFATC1, NFIL3, NFYA, NHLH1, NKX3-1, NR2F1, NR5A2, NRF1, PBX1, PLAGL1, RARB, RELB, REM2, REST, RFX3, RORA, RREB1, RUNX2, SALL4, SP1, SPTBN1, TBP, TCL1A, TFAP2C, USF1, UTF1, ZBTB14, ZBTB33, ZSCAN4
Column: 41467_2021_22828_MOESM5_ESM.xlsx-Plasmid_source-ARID3A_1
Caption: prediction that these candidate TFs functionally synergize with Klf6 to enhance neurite outgrowth (Fig. **2**)  Supplementary Data 2

Paper: PMC8099911
